Paper: PMC7684812
Gene lists read by software from the paper's tables and supplementary files (Rummagene). Names were converted to human gene symbols, whatever the organism studied; row order is not kept.

Column: jitc-2020-001617.nxml--Downregulated_mRNAs
Caption: **Table 1**  20 most upregulated and downregulated mRNAs in miR-34a-5p transfected M1 macrophages. Upper panel displays the 20 most downregulated mRNAs and the lower panel the 20 most upregulated mRNAsGeneSymbolERFRBFOX2ATP10ACXCL11MARK2IFNL1HRASLS2CH25HIFNB1CXCL10BCL2L14PTPN7PDGFRLIFNA16IFNA4EXT1C18orf54TSPYL2IL6
Genes (19): ATP10A BCL2L14 C18orf54 CH25H CXCL10 CXCL11 ERF EXT1 IFNA16 IFNA4 IFNB1 IFNL1 IL6 MARK2 PDGFRL PLAAT2 PTPN7 RBFOX2 TSPYL2
